Source: Rummagene, which extracts columns of genes from supplementary tables. Genes are given as human symbols even where the study used another organism, and not in the table's order.

Genes (33): KITLG IL7 LTA CD40 CXCL9 CX3CL1 IL17C ADA SIRT2 IL17A TNFSF12 CCL23 TNFSF14 CXCL11 TNFSF11 CXCL1 CDCP1 NGF NTF3 CXCL10 DNER CD244 IL10 IL6 CXCL5 TNFSF10 IL18 IL12B CXCL6 SLAMF1 CSF1 CCL7 FGF19
Column: JCMM-29-e70614-s001.xlsx-sTable_4-Unnamed_2

Paper: PMC12134777
